Source: Rummagene, which extracts columns of genes from supplementary tables. Genes are given as human symbols even where the study used another organism, and not in the table's order.

Genes (27): ADGRE1, ALK, CMYA5, CYP4F11, ENTHD1, FMO3, LILRA3, MUC16, NPAP1, NRAS, OR52R1, PCDHGA4, PLCH2, POLN, RAD54L2, RBMX, SAMD9L, SDSL, SEMA6C, SLIT1, SYNE1, TNS2, TRIM42, TTN, UTRN, VPS13C, ZNF304
Column: oncotarget-08-56684.nxml--Gene_symbol
Caption: belonging to the axon guidance pathway (12 out of 64 NB tumors, 18.8%; Figure **3**)  List of mutated genes involved in the axon guidance pathwayPLXNB2NFATC1EPHB6SEMA5APLXNA3NTN1PLXNA1NRASSLIT1SEMA3EPPP3CBSEMA6C

Genes (12): EPHB6, NFATC1, NRAS, NTN1, PLXNA1, PLXNA3, PLXNB2, PPP3CB, SEMA3E, SEMA5A, SEMA6C, SLIT1
Column: oncotarget-08-56684.nxml--Gene

Paper: PMC5593593
